Paper: PMC7029443
Source: Rummagene, which extracts columns of genes from supplementary tables. Genes are given as human symbols even where the study used another organism, and not in the table's order.

Column: 12935_2020_1135_MOESM1_ESM.docx-3-Gene
Caption: the Department of Pathology, the first affiliated hospital with Nanjing Medical University, between January 20**1**  Additional file 1: Table S1. Detailed clinical information and follow-up data of 76 patients with PC. Table S2. The primer sequence of BRD4, CAV-2 and GAPDH. Table S3. The ChIP primer sequence of CAV-2. Table S4. Differentially expressed genes following BRD4 knockdown
Genes (26): ALDH1A3 ANKRD1 API5 ARHGDIA ATL3 ATP5MC1 BCL2L1 CAV2 CCN2 CDK13 COL13A1 EMC6 GANAB GATA4 GXYLT1 H2BC5 HSPA4L LASP1 NETO2 PLOD2 PODXL POMP SETD7 SHH TGFB2 TPM4
